Paper: PMC10775857
Source: Rummagene, which extracts columns of genes from supplementary tables. Genes are given as human symbols even where the study used another organism, and not in the table's order.

Column: pr3c00628_si_004.xlsx-string_interactions-node1; pr3c00628_si_004.xlsx-string_interactions-node2
Genes (51): GART, TNK2, CTNNB1, RAPGEF2, MAGI3, ERBIN, LPAR2, DDN, ADRB1, PTEN, GOPC, AKT3, BCL2L15, MIPEP, CNTN2, KIF19, MPDZ, PHTF1, PRRG4, ADGRB1, AFDN, AP4B1, GLB1L2, JUP, TJP1, PTPRB, TJAP1, RSBN1, CGGBP1, FZD4, UCK2, UCK1, MAGI1, UCKL1, SH3BP4, MAGI2, MAST3, SHANK1, LNX1, PDLIM2, LATS1, MAP2K1, ADRB2, VANGL2, TAX1BP3, SIVA1, DLG5, RAPGEF6, GORASP2, DVL1, APBA3

Column: pr3c00628_si_005.xlsx-string_interactions-node1; pr3c00628_si_005.xlsx-string_interactions-node2
Genes (70): PDPN, GSK3B, IGBP1, PPP2R5E, GRIN1, AGER, SYP, GRIK2, CLEC1B, PPP2R1A, PPP2R1B, GRIN2B, XRCC1, MBP, PPP1R9B, GFAP, PPP2R2A, TIPRL, LYVE1, ADAM22, PPP2R5B, POLB, SRC, TP53, PDGFB, LCMT1, STRN, NEFL, PDGFRB, MAPT, APBA1, CACNG2, SPTBN1, PTPA, PPP2R5D, DLG4, NLGN1, SPTAN1, APBB1, PPP2R3B, AIF1, PPP2CA, APOE, PSEN1, NOS1, AKAP5, BACE1, PPP2R2D, GRIN2A, GRIA1, S100B, APC, PPP2R5C, PPP1CC, CTNNB1, NCSTN, ERBB4, AXIN2, AXIN1, AQP4, PPP2R5A, PPME1, APBA2, SORL1, GAP43, PPP2R2C, APP, DLGAP1, CRIPT, MAGI3
